Paper: PMC8617492 (part 3 of 5)
Gene lists read by software from the paper's tables and supplementary files (Rummagene). Names were converted to human gene symbols, whatever the organism studied; row order is not kept.

Column: pnas.2114326118.sd06.xlsx-Per-gene_name
Genes (1282): SLC19A2, KIAA1217, SGK3, ASTN2, VIM, CLEC11A, STXBP5L, EVI5, NT5C, EMP3, SPIDR, TENM2, HEG1, EYS, EVA1C, NTN4, CSDE1, KCNMA1, MBD5, UBC, BRCC3, RBM5, SHROOM3, STK25, LAMB1, ZNG1B, SYNCRIP, ELP2, HDGFL3, RSRP1, FAM20B, RIC3, KIAA0232, EXOC4, SLAIN2, SPDYE3, DMXL2, EYA1, HSDL2, GPC5, HMGCS1, ESYT2, NR4A1, SLC6A17, BLCAP, DNAJA1, NARS2, FN1, CBFB, JCAD, ERBB4, NAPEPLD, UBAP1, ZNF235, PLEKHA7, CLDN5, ITM2B, PHF11, SMCHD1, PIK3C2A, PLP1, CLIC1, ZMYM4, RBBP6, STPG2, HSPA5, SFT2D2, OSBPL3, GPRC5B, ATP6V0A1, CALM1, NPTN, NSF, COL4A6, GPM6A, RRAS, VPS4B, OAF, LRFN5, CCZ1B, RC3H2, BACH2, TUBB, ZFAND6, TAOK2, ARHGAP28, ZNF397, CCN2, SLC2A13, OPHN1, POLR2L, RAB4A, DOP1B, SAMD8, MFF, CACHD1, IL34, STK33, OSBPL10, SSPN, CACNB2, REX1BD, UBASH3B, KLHL13, ADAM19, WDFY3, TTBK2, SLC75A1, TMTC1, RFNG, RRBP1, STIM1, CD9, MAGED2, UEVLD, IGFBP6, LONRF3, FABP5, NDFIP2, VPS13D, OGN, SLC39A10, PRMT9, NTRK3, ARL17B, WDSUB1, SPSB3, MGAT5, WDR45B, ZNF148, FLRT2, CLIP4, IGFBP5, TRIM22, MACROD2, MRTFA, KIF13A, NR3C1, WAPL, ATP1A2, ABCB1, ID1, RGCC, LSS, HIF3A, FAM91A1, NRBP2, KCNE4, ANKMY1, TXNIP, THRAP3, PPM1E, PDZD2, NPIPB5, ARHGEF28, NBEA, PLEKHH1, PCGF5, LMF1, PTN, ZNRF2, AUH, LITAF, ATP1B3, BCL6, CHCHD2, ZMYM1, SPATS2L, NR6A1, SZRD1, NUPR1, CPE, PRIMPOL, TBC1D22A, PITPNM2, TSC22D1, ROCK2, KCNQ5, C19orf12, DYM, GABARAPL2, NFKBIZ, MDFIC, CFH, PRKAR2B, SLC2A1, FLNA, CYP1B1, BCL2L1, WRN, TULP3, LIN7A, HIVEP1, HSP90B1, FGD6, USP32, ENPEP, PLEKHH2, WDR19, ACBD6, CTNNA3, PRKAA2, PTPN4, STAMBPL1, WDR70, GPCPD1, MPHOSPH8, LOXL2, CASP8AP2, NID1, TRPM3, SLC6A1, CLTA, KDM4C, SLC25A17, PHF10, SYT1, MYL12B, CCDC200, EBF2, ABCA4, CD63, PRUNE2, BRI3, PDZRN4, INPP5B, CA2, CYBA, SLIT2, RNF149, SCMH1, HIVEP2, GRN, SH3BGRL3, JADE2, APP, KDM6A, FAM184A, ATP5F1B, SLC4A4, APOD, C7, CPT1A, EGR1, KDM1A, AGRN, TGFB2, PARP14, DENND1A, BEX4, SLC25A29, ARFGEF3, RALGPS2, SLC6A12, PIP4K2A, SLC9A9, YBX3, UTP4, IDNK, TCEA3, ARHGAP29, METTL25, ZFTRAF1, SYPL1, MFSD8, BRD10, C1R, ANP32B, RPS4X, STK24, DRC11, COXFA4L2, RNF114, REV3L, ALCAM, XYLT1, ALDH1A2, CD46, HIGD1B, NCALD, PDE4B, CHSY1, EGFL7, RPLP1, COL3A1, GPX4, KLF15, AIDA, ACTA2, ADGRD1, REST, PMS1, GPER1, ATP5MC3, MTCH1, SIPA1L1, POLDIP3, PDGFD, FOXF2, NHERF2, SLCO2B1, NEDD4L, MEIS2, PRR14L, CARHSP1, CKB, PTMA, ADAMTS17, SF3B3, WDR27, CUL4A, BLTP1, IFITM3, MB21D2, IFNGR2, EFHC1, ADRA2C, LRMDA, MTCH2, CTNNA2, PLSCR4, DHRS3, CCDC3, BAIAP2L1, CLEC16A, SELENOW, SHROOM4, REPS2, EFEMP1, TAGLN, TAF1D, HSPA1A, PTPRA, MCAM, HIP1, MAPK8, GRM8, RPS6, DGKB, NUP155, CPM, FER, CNTN6, ABCC4, SEMA5A, PTGDR2, MERTK, SLC30A10, HEATR5A, RHOT2, COBLL1, RSRC2, CD99, UNC5B, ADGRL3, RAP1A, UBA1, MPPED2, ILKAP, SAMD5, ANKRD6, HLA-B, TINAGL1, NCOA1, HNRNPUL1, VSNL1, CNNM2, ENG, CSRNP3, VPS13A, NOTCH3, LHFPL2, YWHAH, CCDC85B, NMT2, STOX2, DLEU7, WDR26, RERGL, FSD1L, PARD6G, SYT17, AGBL4, PDE10A, DYRK1A, GRM3, NCOA3, PDE8B, CASC3, RAD51B, EPHA3, TMEM165, PRRC2B, UBL3, RELL1, KCNJ8, LRRC4C, MZT2A, CGNL1, ANGPT1, FBLIM1, HP1BP3, HAGH, CSGALNACT1, ZNF213, AKR1C2, SMG1, CDKL1, RNASE1, PODXL, NCAPD3, RAMP2, SPECC1, SLC24A3, RHBDD1, ABO, SPOCK2, AKAP13, DDIT4, DLC1, KCTD13, TANC1, MLIP, ITGB3BP, ARFIP1, CHP1, PCDH7, ATP5IF1, PGAP1, SLIT3, PDZRN3, MAML2, HIC1, FAM3C, SAMD9L, PCID2, GRM7, PGR, LAMTOR1, GABRE, FRZB, OMD, DOCK5, TBL1X, ARHGEF6, STT3B, DYNLT3, SPOCK1, ARMCX3, SPICE1, EIF4E3, TMEM50A, H3-3B, DENND2A, ADCY2, WASHC5, MAGI1, SPON1, CRYAB, PRELID2, EFNB2, GRIN2A, RPL10A, IFI6, HUWE1, PELI2, MXI1, RANBP17, ILRUN, COL4A5, SLC7A1, FKBP5, INPP4B, VPS28, C1S, MAPK4, FRMD4B, KIAA1755, SEC24D, PTCHD4, LARP1, UTY, TLN1, ZEB1, TMSB4X, C2CD2, SLC30A1, PCYOX1, ARPP19, ATP5F1D, TRAM2, ACAP3, SYTL2, SVEP1, LCOR, CALD1, LMNA, RGS6, FGF1, MYO18A, SYBU, CDH6, DDAH2, RNF220, HLA-C, GNAS, SUFU, NAV2, URB1, HSPA8, FAM227B, ZNF385B, DSTYK, MAN2A1, BASP1, TSPAN4, CREBZF, POLR1D, DDX46, UPF3B, IGFBP7, SLC39A8, PRPSAP1, NTN1, ARF4, CEMIP, BTG1, MTERF1, DEPP1, SMIM19, PPM1A, ABCG2, CA4, PCDH18, DOCK9, RFC1, GPC6, SLC2A4RG, DYNC1I1, IVD, ETS1, FGF12, EIF4B, SLC39A11, RPS27A, CP, SMOC1, EDN3, TSHZ1, RNF217, BRK1, ARRDC2, NDRG4, ANKRD26, PTCH1, THSD7A, PDZD8, MGAT4C, C1RL, GCLC, VGLL4, SLC36A4, WNK2, RAB8B, DCAF6, EIF1B, KATNIP, INTS7, ISCU, TNFRSF19, HHAT, EPRS1, SULF2, TMEM135, ZBTB10, KIF5C, SSBP4, GRB10, SH3GL1, AKAP10, CD151, RPS19BP1, PID1, SGCD, SLC7A11, ANK2, SARAF, TBX15, CCND3, ASPA, DAP, ACTG1, PCSK7, UAP1, DMPK, AVEN, PUM3, C8orf34, ESD, RCBTB2, EIF4A2, MAPK3, LAMB2, RBFOX2, PLXNC1, ST18, RPL29, CIRBP, REPS1, ZBTB38, STAC, LBH, VAMP5, SLC38A10, HLA-E, GPM6B, EFNA5, SLC7A2, ACTN4, SIPA1L3, ATRNL1, LINGO2, SLC23A2, CLEC2D, NBL1, LRPAP1, CREM, FOCAD, H2AC6, MGLL, PDIA3, DYNC1H1, TUSC3, TUT7, BSG, PTPDC1, USP53, TTC19, PPM1K, DDX60L, MMP16, FOXC1, STAM2, CCDC141, TMOD1, ENC1, ARL5A, SNRK, MCCC1, PER1, TMEM50B, PITPNC1, EPHX1, IL4R, N4BP2L2, TIAL1, MAP3K5, HOOK2, FBXO36, TTC3, SEPTIN7, HNRNPA1, NOS1AP, CDK14, ADAMTS1, SLC38A2, NEGR1, A2M, POLD3, PSME4, FAM193A, VTA1, B4GALT5, JAM2, ORC5, PKP2, SOAT1, CENPC, HLTF, CLU, PTGFR, ANKRD36C, PTPN21, SH3D19, SNED1, FBXO32, EVL, CDC73, ACSM3, SEPTIN11, LSAMP, UACA, GPC3, SLC22A15, SORBS1, IRF2, CSTB, RAF1, SLC25A4, PDS5B, ZNF516, CSNK1G3, CNTN5, SIDT2, EEIG2, COL4A2, RCOR3, DZIP3, OSBPL5, PHIP, UGP2, FOXN2, NCOA7, CARMIL1, THBS1, PLCB4, ZNF224, MRPS6, TMSB10, RETREG2, UBE3A, SND1, ELL2, FBXO33, EDA, MCU, AFF4, TSPAN7, TMEM178B, STMN1, ANTXR1, ASAP2, SMAD3, PDE1C, JADE1, PLEKHG3, ATG3, KLC1, ASCC2, GAB1, SPARC, PTPRD, NALF1, LUC7L2, ANGPTL4, SETX, PTPRJ, THOC2, NLGN4Y, CTTN, SRSF2, DCLK1, VAV2, NR1D2, CEP57L1, ST7, ATP1B2, PC, BST2, SSBP2, TYW1B, NME7, FOXQ1, SLC1A2, UNC5C, ULK1, REM1, FGFR2, PALD1, MELTF, OSMR, XPO4, PRDM11, GRM5, ADGRB3, IGFBP4, GSTA4, ST6GALNAC3, CALM3, ZNF398, KALRN, VWF, LMO2, SIK2, REV1, TM2D3, EFL1, FKBP8, MRPS25, CD4, PLTP, FOXO1, MYO1B, MCCC2, RPS9, ZDBF2, RGL3, ZDHHC14, SEMA3C, ADCY3, ZFHX2, KAZN, KCNH8, TESC, PIK3CD, RHOB, ELAVL3, DSCAM, PTH1R, THSD7B, DPYD, DNAH11, GOLGA8A, HNRNPL, KDM7A, CSMD3, SLC25A36, CAMK2N1, NET1, TSPAN9, CLIP1, MRFAP1, ZNF347, PACS2, COA1, ARHGAP1, GALNT18, ARL10, ANO3, ERICH1, NAALADL2, PCCB, PTPN13, KANSL1, UBA6, ABL1, MAP4, ZNF25, SERINC3, GNAI1, HERC6, MOB1A, CYSTM1, JUN, VPS29, ANO5, SLC20A1, FMNL2, SGIP1, DENND3, FRMD5, LEPR, SLC25A5, RPL13, NDN, PTPRE, KIF3A, PRKCB, UHRF2, TLE1, MFHAS1, FCGRT, DLG2, OTUD7A, SH3GL3, GRK3, TLE4, CTNND1, CNOT10, COL4A1, ASPN, EYA2, NAV3, SIRAL2, CCDC91, ARHGAP32, KBTBD2, TPR, C12orf57, HDAC8, CNOT8, RAB6A, KIFAP3, HCN1, MYL12A, NIPBL, PCBP3, NKAIN2, SERPING1, RPS7, SIL1, MARCKS, FRMD3, FTO, TNFRSF21, SLC26A2, PBX1, CALCOCO2, BNC2, DLG5, RAB11B, GOT1, ADAM33, ISG15, ADAMTSL3, MSI2, HES4, PLXDC1, PPP2R3C, ARHGEF7, PDCD4, KREMEN1, IGFBP2, SCLT1, SARM1, TBC1D16, CEBPD, HDAC4, FBXL18, DDX31, LDHB, PRKD1, DPY30, CADM2, SEMA6D, PRMT7, CCK, HS6ST3, ALG13, IER2, ETV1, FHIT, FOS, WDFY4, PLCL1, GHR, JKAMP, VSTM4, DGKG, STAT4, CTCF, OXR1, MAP2, PREX2, TRAPPC10, RND3, MYO1C, CDIPT, PANK3, FGGY, KCNK17, SRPK2, GGT7, RALYL, HMGN3, ERP29, NUP133, PINK1, THBS2, FLI1, PHF3, TRIM33, LGALS1, AGTPBP1, MAPKAPK2, ADGRL2, ADAM23, USP13, MTHFD1L, INTS12, PRDX1, WDFY2, C11orf96, MCF2L2, FBN1, ACSS1, GNB4, PSMA5, TCF7L1, PTPRK, ME1, TESK2, ADGRA2, LUM, PPP1CC, SRBD1, ZBTB43, ACADL, STXBP4, ADAMTS12, IFI44, FMO2, CLMP, COX4I1, STOM, CTSL, SLC13A3, DPY19L3, ITGA7, NFASC, EIF1, SNAP25, SSR2, STARD8, RAB22A, TRPC3, GLCE, IL1R1, SMURF2, UHMK1, ATP10A, RGS4, FRMD6, NRG3, TMEM144, TUFM, TCAF1, SH3BP5, SORCS1, ABCA1, SPTLC3, MPG, SPATA6, PIBF1, SHC2, ESAM, PPP4R1, MAPK14, TNFRSF1B, KDM1B, ITM2A, DDR2, ANKS3, VEGFB, KLHL29, CDC42EP4, DPP6, FBLN5, TJP1, NAMPT, ITIH5, MSRA, CADPS2, TBL1XR1, COL8A1, CTSA, RRAGB, FRMD4A, ANXA2, RNF144A, FLT1, FAM110B, FGF13, HSCB, RPL15, GPRC5C, LRRTM4, EFEMP2, CDS2, GUCY1B1, RGS5, ITM2C, SESN3, DIP2B, SSU72, ELN, MGAT1, ARL15, TDRP, PIK3CA, ENPP2, ARID4A, TRAM1, PSMD11, CD320, KCNIP4, SMOC2, UBE2Q2, CRY1, CREBBP, EXT1, HSP90AB1, PRRX1, IRS1, FOXD1, SLC35F1, VPS45, DYNLL1, MPZL1, TMED5, OLFM1, CCN1, RGN, SRSF3, BMAL1, ZBTB16, HINT1, ANGPT2, TSPAN5, CAVIN3, CSAD, DPYSL2, GNG11, NTRK2, MYO6, ADAMTS9, PRKAG2, COL1A2, JAK1, MGST1, DNAJC10, ATP5F1A, FHIP1A, GPAA1, TARS3, GAPDH, FAR2, NSUN3, COLEC12, SNX9, WBP1L, SSH1, ITGA6, STXBP5, MAP1LC3A, LRP1B, INF2, FRYL, TUBB2A, CPNE3, ATP8B1, EVA1B, GNAL, SLC7A5, TCEA1, SLC20A2, CRISPLD2, ADGRF5, TMEFF2, BEX3, RAP1GDS1, OPCML, JUND, STAT3, PPARGC1B, SLC19A1, AIF1L, TTN, CCDC102B, SULF1, INVS, EPAS1, CDC123, CCNYL1, NRDE2, KHDRBS2, ACSS3, CLASP2, DEAF1, ACACB, MKLN1, NR3C2, DMGDH, SLC40A1, AP3S1, FRA10AC1, CIBAR1, STAT5B, PRNP, BOC, SHTN1, RARB, NRXN1, DAB1, ELF1, SLC25A6, AOPEP, PLEKHA6, TUBA1A, SLC9B2, CHLSN, APOO, MEF2C, FRAS1, SH3PXD2B, RNF150, OPTN, ATAD5, ALPK1, DCHS2, PIAS2, IQCJ-SCHIP1, FOXP1, NGF, SLC9A1, SUCO, NRGN, GRAMD2B, IL1RAPL1, TMEM232, LTAP1, EEFSEC, EDNRA, HLA-A, RIMS2, SLC16A4, GTPBP10, SERF2, DNAJC15, SIK3, MBNL2, PCOLCE, DESI2, EIF3H, CAMK2G, GJA4, CNTN1, PRKCA, ZNF587, MX1, FKTN, TMOD3, DCDC2C, GPX3, MCRIP1, RPL10, ABI1, RAD9A, PEBP1, CCDC148, B2M, MACO1, SLC22A23, TANC2, GALNT7, SIDT1, CRIP2, LY6E, TRIO, TMLHE, ESRRG, PHC2, COL6A1, DTX2, KCNK2, PAIP2, MAST4, SOS2, SUSD6, BMP2K, AKR1C1, TRPC4, TAPT1, USP9Y, RMDN2, PDK4, MYH9, DNAJC1, IFI27, ANKRD23, ARHGAP26, GK5, EXTL3, HOMER1, ABAT, IFI44L, AKAP7, NLGN1, FAAP20, SUB1, PDE1A, PRKCE, AHCYL2, KCNB1, XPNPEP3, LMO3, C2CD5, MOSMO, TSC22D3, PCGF6, WLS, DPP10

Column: pnas.2114326118.sd07.xlsx-Ast-gene_name
Genes (315): PABPN1, STXBP5, SYTL4, MAOB, MT-CO3, CLU, UNC79, ID3, SMAD1, CARMIL1, KCNN3, SORBS1, PALLD, SLC25A48, AKAP10, BICD1, NKAIN3, CERS6, COLEC12, TNC, LCNL1, FRMD5, NFASC, FOXP1, KIRREL3, ANGPTL4, IGFBP5, LDLRAD4, PSD2, SAT1, ETV6, SLC1A3, S100B, SAMD4A, TUBA1A, GRK3, C3orf70, COL21A1, ELMO1, SREBF1, CTNNA3, NKAIN4, SNED1, TXNIP, GRM3, FAM184A, LRRTM4, ANKDD1A, TTYH1, MARCHF3, HOPX, RHOJ, COL16A1, DBI, ANK3, SCARA3, PLCE1, PFKFB3, SLCO3A1, BNC2, PRUNE2, AGAP1, FTH1, PDZD2, ATP8A1, DCLK1, PREX2, CRISPLD1, KAZN, MACROD2, SDC4, ITPKB, KNDC1, HES6, ST18, HSPB8, PNPLA7, NSMF, UTY, DPP10, MT3, GABRA2, MGAT4C, PAMR1, ROBO2, SQSTM1, RIMS1, SLC44A1, DNM3, FAM171B, ARHGAP24, DDIT4, HSPB1, PRDX1, FRY, GEM, BCL6, ADAMTS17, IRS2, ZNF608, TPST1, CABLES1, ATL2, MOBP, MEGF10, IZUMO4, IRAG1, NAV1, PDE3B, CACNB2, KCNIP4, HILPDA, APOLD1, BRINP2, TANC1, IMMP2L, ADGRB3, NLGN1, CNN3, HLA-E, CPEB3, DEPP1, SMAD9, OSMR, LRIG1, KCTD8, ZNRF3, NRXN1, WDR49, ADCY2, ATP13A4, CIRBP, CKB, SRP14, USP9Y, AIFM3, C2CD2, SGCD, JUN, NRXN3, RASD1, FRMD4A, KLF7, CDH4, HSPA1A, OAF, SEPTIN9, GAB1, SGK1, CREB5, RAPGEF3, ACSS1, MYO10, SLC38A1, GPR37L1, ATP2B4, ENTREP1, RFTN1, SLC39A14, CHI3L1, PDE1C, LRRC4C, CALD1, SPON1, MAP1B, PDE7B, AKAP6, ZFP36L1, OLFM2, CP, MAP7, GFAP, KCND3, TENM4, LIMK2, STAT3, SLC35F1, DSCAML1, RANBP3L, TMEM132B, RFX4, PDGFC, DIO2, HTRA1, MRPL41, NALF1, SLC24A2, COL5A3, SLC1A2, FUT9, RORB, ABI1, WIF1, SLC30A10, H3-3B, GSN, PIP4K2A, RETREG1, STXBP6, ATP9A, CHKA, RASL12, PIK3C2A, TTLL7, VAV3, KCNQ3, DOCK10, PDE4D, ARHGEF3, UNC5D, GPC5, PDZRN4, GALNT15, PLXDC2, OSBPL6, ASPNAT, SYNE1, CTNNA2, SLC9A9, DGKB, SHTN1, GABRB1, DNER, ERBIN, GPAM, NDRG2, BAG3, TLN2, CACNA1C, ABCC9, FOS, SPRED1, MAPT, NLGN4Y, ADAMTSL3, CD44, CAMK2D, DCHS2, BRINP3, CCDC85A, MICALL2, RERG, FAM107A, AQP1, MMD2, CEBPD, VEGFA, ADGRB1, ELL2, CNTNAP3, TPCN1, NFATC4, GLUL, GAB2, ZBTB16, H2AC6, EFNA5, SLC6A1, HMGN3, MAP3K14, CRYAB, GMPR, CTBP2, RNF19A, SLC25A18, ZNF98, GRIA2, FYN, NAV2, EPHA6, MAN1C1, PLEKHA6, PLEKHA5, RAD18, BOC, ME1, PCDH7, WDR17, FGFR3, TSHZ2, SNAP25, SLC6A11, UBC, CACNA2D3, SNRNP70, CCDC200, SERPINI2, ITGB4, ZDHHC14, RNF182, B4GALNT4, TMTC1, GYG2, HIP1R, SYNPO2, FTL, HDAC4, LAMA2, MOB3B, CLIC4, ST6GAL1, PRRX1, CASKIN1, MGST1, L3MBTL4, HSP90AA1, IL1RAPL1, GAPDH, IFITM3, TAB2, KCND2, SLC15A2, LTBP1, TNIK, ABCD2

Column: pnas.2114326118.sd07.xlsx-End-gene_name
Genes (1414): FGF14, MAP4, TCF25, ERCC6L2, MT2A, ACTN2, SLC1A7, MYOF, LRRC17, TBPL1, WIPF1, CFDP1, MTPAP, CCDC107, GPR85, MIDN, BNC2, BRD2, PBX1, MGAT5, NAV3, ZFP14, N4BP1, MMP28, EIF2AK3, SNX4, MBNL1, NR4A1, CDC73, APCDD1, SLC31A1, MYO5C, IFI44L, TASOR2, ZNF432, PABPC1, TCERG1, RO60, PLAT, MRPS6, IMMT, ZNF385B, ASCC1, SSR1, CSNK1G3, TERF2IP, STK38, AKT2, INPP5D, DEPTOR, RANBP10, TXLNG, TGFBR2, RFX7, TRPM3, DUSP23, CCDC82, PIK3C2A, TADA3, SREK1, SLC22A23, MICOS13, ATP6V0D1, GJA1, ARHGEF12, ATL2, NRXN1, LAMA2, FBXW11, CRYBG1, PLEKHA5, MCRIP1, SKAP2, DBI, MIDEAS, PARP8, SUB1, SHTN1, LTBP3, SPAG1, MSL1, FBXL4, AFTPH, TTC27, TNS2, ARHGEF9, DECR1, SUPT6H, SEC24D, PTPRB, SAP30BP, HLA-DRB1, PAQR5, CNTNAP2, RBFOX1, FURIN, SLC35F1, SLC38A9, KPNA5, GIMAP8, SGK3, CDS2, MLLT3, ACIN1, ALDH7A1, MT3, YBX1, DNAJC5, PLCB1, NFAT5, HMGCS1, LRP11, ZFP90, TANC1, FRS2, SPRED1, SSBP3, TAGLN2, AKAP6, MYL6, CHIC1, ATR, ELK3, ZBTB16, MAP4K3, CEP89, MRPL32, DYNC1I1, USP10, JAM2, TMOD3, KCNH8, ATRNL1, SH3GL1, VRK2, PHPT1, NEGR1, RSRP1, ANO4, UQCRC2, PLEKHM3, CERK, NBDY, LAYN, TM4SF18, KDR, LATS1, FNBP1L, SLC16A2, TSPAN9, HDAC8, PRDX5, BNIP3, LHFPL2, KLF2, CCNY, TNFSF10, TRAPPC8, TFDP2, HSPA1A, ARL8B, MBP, HIPK3, TMEM245, ARPC2, ATP11C, ACTN1, ASRGL1, TXN, KCTD12, LRP8, EEF1D, NAA16, LYRM2, RIN2, SWT1, TRMT10C, GCNT1, GRID2, RALGPS2, AFF3, RRBP1, KGD4, GALNT17, FAM219A, A2M, ENTPD1, TGS1, ATP2C1, NOP53, FAM50A, RAPGEF3, ICAM1, SLC16A3, RIC3, CABIN1, PKN3, LHPP, CISD1, BLTP1, NDUFA8, SPIRE1, TULP4, ABCA1, TMEM229B, DOCK4, ZNF43, MACROD2, EP400, TUSC3, CEBPG, SND1, TDRD7, CRELD1, RPH3AL, CDC34, SH3PXD2B, USP32, ETS2, STK4, VWA8, ZNF652, RPL32, ERO1A, CHPT1, IFITM3, PITPNM2, WTAP, TAF11, KIZ, HAUS6, SDHB, PDK4, FBXW8, UNC119B, TCAF2, AUH, CYYR1, TANK, CNIH3, AGO4, FASTKD1, NDUFAF2, B3GLCT, GPATCH2L, GDI2, SLCO4A1, IFI6, YPEL2, CCDC3, HTATIP2, DPY19L3, OPCML, RIPK1, QSOX1, PTCHD4, ZNF644, ZNF326, RNF138, FER, SLC9A2, TNFRSF10D, YAF2, DUSP1, SLC35G2, PARN, QTMAN, MT1X, HGS, RIMS2, ZNF83, IRAK1BP1, MYO1E, CSNK1A1, NIPAL3, SRP14, TET2, SLF1, RNF146, C17orf67, PLXDC2, FES, SRFBP1, ATP2B1, ZNF780B, ADGRF5, BAIAP2L1, RNF19B, NHS, HERC6, CHD1L, MPPE1, TPD52L1, KLF3, ZFYVE28, CHFR, LRRTM4, PON2, CSPP1, RALGAPA2, SNTB2, PANK2, NTN4, IGFBP5, ZNF595, PRICKLE1, HNRNPH1, RYR2, OSBP2, TIAM1, DNAJC18, FAM169A, LRATD1, JUND, XAF1, NPIPB4, OPA3, CREM, CD34, GAPDH, BCAS1, NGLY1, HMCN1, LDLR, MYO6, TBC1D23, HADHA, ATP7B, MFHAS1, SLC12A2, CIT, ST6GAL1, APOE, CMSS1, NPAS3, ENDOD1, BTAF1, EPHA4, LMO2, METRN, KRR1, PTPRG, NAALADL2, CAMK2D, PBX3, SP100, PPFIA2, SLC44A1, IPO5, ELOVL7, KYAT3, ANGPTL4, NXN, GLO1, SMIM14, PHF1, AMFR, INPPL1, KCTD3, ORC2, ACO2, PTPN14, CARNMT1, GPCPD1, ZNF608, IGFBP3, YY1AP1, MGAT4A, PLOD2, LARP4B, AMOTL2, DNAJC7, BCR, CLIC5, GBP4, USP9X, RFTN1, MTR, SRGAP2B, STAT3, RTRAF, ACTG1, RRAS2, AFF1, IFIT1, TAMM41, UBC, FZD3, TTC28, GLIS3, ANKAR, SLC15A4, MRTFB, STAT6, LRP2, DDX60, EXOC6B, CSMD1, LBR, ATP6AP2, SEC22B, EXT2, BSG, KLHL21, PPM1B, YLPM1, SRPK1, TLE1, PDHX, JUNB, ZNF536, ATP8B1, TNFRSF10B, PDE1C, EI24, CDC50A, KIAA0232, ARL4A, SH3PXD2A, UBAP1, MARCHF5, EEF1A1, C2CD3, CENPP, SORBS2, OOEP, PARP14, NFE2L1, ACADVL, TCAIM, METTL6, CACNA1C, MAML3, NUAK1, MSN, S100A13, FBXL17, KLHDC10, TRMT10B, HIF1A, MBOAT7, PEA15, SLC9A8, RPS2, CBLB, SLC40A1, ACACB, RPS9, KIFAP3, TEK, C10orf90, OXCT1, TNPO2, RPS23, SMYD3, G3BP2, C6orf62, ADD1, SHC2, KIAA1549L, ENG, SKIL, PRKD3, SEMA3F, SLC25A26, SLC30A7, SMTN, SLC26A2, JCAD, SNED1, FOSL2, TYW1B, RSAD2, PMM2, RCBTB2, TRPS1, NDUFS5, ZNF331, NRG3, GRK5, RNF152, SRGN, TRIM44, EZR, ITGA10, FGD6, UPP1, SCN2A, CDC27, PKM, P4HA1, DEK, XPNPEP3, PITPNC1, PYURF, CHMP4B, HEG1, LAMC1, TRIM38, DENND2C, ATOX1, RNMT, ST8SIA4, LGALS8, NPC2, CAMTA2, KBTBD2, MOBP, MAGI2, MAPT, MYO10, RALA, DSE, LAMA4, DTX3L, HLA-DQB1, TFCP2, CARD10, SLC39A10, NCKIPSD, CLSTN3, ITIH5, EFNB2, RAB13, CHN1, CHD3, KDM4C, RAPGEF4, PSMD1, MAPK8IP3, AKTIP, OCIAD2, DCLK2, SLC8A1, FAM171A1, KLHDC3, RASSF4, CPOX, GRB10, LSS, WSB1, MKNK2, ELK4, CNST, S100A1, SRPRA, FYN, AFDN, NDUFS6, NDUFS2, ARRDC3, RUNX1T1, TOX, ALS2CL, MOSMO, NR2C1, VPS53, UBE2A, FGF12, MT-ND4, KHDRBS3, NELFB, CA4, TOR1B, PPP2CB, BEND7, GRK3, EIF3K, KLF6, CTNNAL1, ZNF438, GABBR2, RNF141, TMEM63A, TEAD4, DUSP6, BLCAP, NCOA2, PDCD4, RTN1, MDC1, DHX9, NDUFS7, RNGTT, MARCHF8, NELL2, PHF10, MTFR1, MRPL1, TNXB, SMARCC1, YEATS2, RGS5, GIMAP7, DLD, TACC1, TRIM23, TMEM168, KLHL36, KIAA0586, ZNF382, NES, SH3BP5, GUCY1A1, GFAP, STIP1, MCF2L, GTF2F2, DMTF1, FXYD5, TSTD2, RPL23A, CKMT2, CREB1, KDM6A, LSG1, UTY, NDUFA12, GPR75-ASB3, PFDN1, FBXO25, NDUFA5, CLDN5, HS3ST4, TAFA2, ABL2, E2F3, PRKG1, FRAS1, TRIM9, LAMA3, JARID2, ANGPT2, TRIM2, NAF1, LIMCH1, GABPA, RBM20, S100B, SEL1L, CFAP36, CCNI, SH3RF3, ATP5MJ, PDE7A, DENND1B, SCAF4, PPP1R12B, EPS15, ARFGEF1, EIF2AK4, DNM2, PERP, PKD1, PDE4B, RPS8, NSF, TMEM268, KATNIP, ABLIM1, GHR, VPS4A, SPRED2, SERPINI1, ARFGEF3, KCNMB4, SPIN1, PSME1, SHE, INTS9, LSM4, OMD, HERC1, ADARB1, CCND1, SINHCAF, MIA3, RGS6, PPP1R12C, FIG4, DOCK9, SCFD2, FOCAD, ABCG2, SUMF1, CD320, TPGS1, ACYP2, FAM117B, SLC52A3, MAST2, DDHD1, GATAD2A, PTPN4, NUDC, IVNS1ABP, MYL9, EIF1, MYCT1, RAMP1, LIPA, SPARC, WDR13, PRMT3, ITM2A, NPIPB3, COX5B, LIMS1, PRAG1, PIK3R3, FSCN1, KLHL5, NCOA7, POLDIP3, TGM2, CXCL12, CRYAB, MPP1, FDPS, GLI3, FTL, DHRS7, PDGFB, TMEM144, SOX13, ARFRP1, NUCLEOLIN, APH1A, SREK1IP1, CSRP1, SIK2, AKAP12, PRTG, HPRT1, GRAMD1A, TMX3, NCKAP5, DIPK1C, RALYL, IL1R1, JAZF1, HMBOX1, GABBR1, LARGE1, RAP1GDS1, TTC7A, LIMS2, F11R, PPP2R5E, USP13, CLPX, CYC1, PALMD, RPL35A, DCUN1D4, AIF1L, ARID5B, PCK1, SRP54, KLF12, NT5C3A, TNIK, FRMD4A, ZNF428, LUZP1, ZBTB35, WASHC1, TMSB10, TIMMDC1, CST3, ADM, ITPRID2, CD99, SMURF1, PTH1R, SOX2, MAN2A1, PTPN12, GLIPR2, PPP4R3A, PSMF1, UTRN, FAM174A, UPP2, CLK4, SAMD9, KLF11, VAPA, ITPK1, ANO2, UVRAG, TOP1, KPNA6, CEP290, ABR, PCMTD1, UBTD1, PRKCB, DCBLD1, SYNRG, VWF, JAG2, RPS19, ZNF721, GAS7, APOL3, USP34, RNF217, PNP, SETBP1, STIM1, CAMKMT, EVA1C, RBMX, STK39, XRCC5, CP, PPIP5K2, R3HDM1, YTHDC1, IFT54, PTGR3, SLC16A6, H1-10, TAOK3, AGFG1, AGAP1, EWSR1, VTI1B, ARHGAP31, ARL13B, PLEKHA3, CLEC3B, VAT1, ATE1, SOX7, EPHA6, NLK, SLCO1A2, GANAB, CD93, CYBA, RFK, DYNC2I1, SLC2A3, B4GALT5, KIF6, REV3L, TNIP1, JAK2, RPS4X, BOC, TRMT9B, SMARCAD1, TRRAP, PHLDB1, NRXN3, ARRDC2, ACER2, ZUP1, ADIPOR2, EIF2AK2, FAT4, ELL2, DOCK10, GGT5, MBD5, BDP1, ACVR1, CYSTM1, SPNS2, FAM107A, IL4R, THRB, ARSD, NCAM2, BAMBI, HES1, FOXO3, STC1, GPBP1L1, FRMD8, CAVIN1, HDAC7, FAM241A, RNF114, PLPPR4, DMTN, OXSR1, TMEM184B, TRAPPC10, SLC9B2, SOS1, NCBP1, CEMIP2, FAM13A, ARHGAP18, NFYC, SH3BP4, TMED4, DYNC2H1, YBX3, FBXO34, MRPL3, ITGA5, LMO7, ECT2, CDC42EP5, RPL10, HSD17B12, REEP3, GAK, NFE2L2, STXBP6, SPATA6L, MAML2, BEX5, WDPCP, ZNF430, GOLPH3L, SMAD3, TRPC1, SYBU, NDUFS1, NHLRC2, MTERF1, SAMD9L, GMDS, ROBO1, CCND2, UBE2E2, TOP2B, DGKB, CLK1, ZDHHC21, SYNE1, ETFA, MSH3, PIP5K1C, CBL, IER2, FKBP5, DCUN1D1, NT5DC1, MAGI3, TANC2, TPR, ADGRG1, EAPP, LTO1, ADAMTS9, NFX1, LYPLAL1, EML1, GLCE, FOXN3, ST18, CACNB2, ANXA2, PDZD2, SOCS4, RABL6, ST3GAL6, TSPAN5, TMEM131, SCARB2, TRMT13, TAPT1, RPS3, PGP, GINM1, DEPP1, UFL1, SUSD6, PPP1R1B, NPIPB5, ZNF423, RPS11, PLCL2, POGZ, MTHFD2L, ACADSB, PAPSS2, PLSCR4, GPAT4, SSH2, BTNL9, APLP2, SEMA4D, CEP192, LUC7L, SLC6A6, ATP5F1B, SUFU, DPH6, GTF2B, ADARB2, SRGAP2C, GNB1, EPM2AIP1, PHACTR2, TOMM7, MLH3, FGFR2, LPGAT1, VASP, RPGR, SLC2A1, EXOC5, ARHGEF15, PTPRA, STK10, PIP4K2A, FBXO42, RHOBTB1, GLCCI1, LRRFIP1, BCAS3, TIMP1, DDOST, IPCEF1, EIF4G2, TM4SF1, UBE2V2, SLC49A4, TBC1D30, NEK11, PPP2R3A, OCLN, DNM3, RHOBTB3, CHGA, THRAP3, SKI, ANKLE2, MTIF3, RILPL2, CTPS2, CTC1, IFIH1, NME3, GOLGB1, SLC16A14, NALCN, SNRPD3, NEDD9, BTBD1, CAPN1, SPAAR, WBP11, SERF2, PEX1, SYNJ2, PTPRK, CLU, SLC71A2, NDRG2, HSP90AA1, GPX3, F8, KDM3A, RPS6KB1, UTP23, C14orf119, SHF, PRPF3, ANKS1A, DDIT4, PMAIP1, FARP1, CLCN5, IGSF11, CAPN7, CADM2, ARPC1B, SCARB1, FGD5, USP9Y, MROH1, FAM124A, MAFF, SIMC1, HILPDA, DOCK5, INF2, JADE2, JAG1, CACUL1, NOTCH1, NDUFAF6, HSD17B4, TOX2, TCEA2, DLL4, DFFA, PECAM1, HGSNAT, TXNIP, ARMH3, ARPC5L, SNX27, KIF3A, PSEN1, SUPT20H, DNAJC11, FLI1, IL1RAPL1, CCNT1, DOP1B, KCNIP4, FZD4, ZFAND2A, ZC3HAV1, PLEKHB1, GSAP, KCTD15, C2orf76, ATP6V0A1, ZC3H14, ANLN, ZNF609, PODN, ANKH, BHLHE40, SYT11, PGM5, PHLDB2, PTBP3, FAF1, UQCRB, DRD4, MCTP1, KRABD5, BTG1, NOL4, KCNQ5, FAM111A, PEX3, CDA, NEK9, RABAC1, NBEA, SHLD1, PLSCR1, DNAJC13, DCAF17, GCNT2, PELI1, IGF2BP2, FRY, RPS6KA2, ICA1L, PDXDC1, MFAP3, ZFYVE9, ANKRD44, NAV1, MIER2, ZNF248, KDM2B, SRP9, SET, KCNJ2, RPLP1, CSTB, RUFY1, XKR6, ACOX3, CAMLG, CEBPD, NFIX, PHLPP1, SYNPO2, UBALD2, NREP, TBK1, CDK5RAP1, ASPH, BRD4, G3BP1, TSLIG3A, MYRIP, BCAM, CFH, BCL7C, ZRANB2, RIGI, PUM1, VSIR, RPS6, CTBP2, MARCHF3, IGF2R, SERPING1, SON, CNOT6L, SGIP1, CDC42EP4, ARHGAP32, SGPL1, FGF1, NBPF11, EPG5, PNPT1, TMEM51, S100A10, RNPS1, KDELR1, SMARCA4, GABARAPL1, ZMYND8, EPB41, ADH5, CAPS2, PIP5K1B, GPM6B, SYNE2, RANGAP1, NHSL2, NAV2, PPM1H, ZNF589, ARHGAP21, DTNBP1, STEAP1B, TDG, PREX2, MANSC1, PDIA3, CASC3, RIC1, IFI27L2, MAPK14, ARF6, ADGRB3, TTC23, RASA1, COPA, TSPAN15, COL4A1, BST2, IGBP1, IER3, SLC16A1, ABI2, CYP7B1, PJA2, TRIP11, CTNNA2, ERCC8, ITGA6, MED23, ITGAV, MIGA1, IPO11, FRMD5, SPOCK3, ENC1, ENPP2, MSRA, S100A11, TPT1, LDB2, LCORL, PPP2R5A, LRRC37A2, RNPC3, TMEM140, CIRBP, HDGFL3, SZRD1, HRCT1, SDK1, ECPAS, KHDRBS1, RNF144B, MCU, PLAG1, KIF5B, TPI1, SPATA6, TM9SF2, NOSTRIN, LMBRD1, PIK3CB, ADAMTS6, EXT1, AMD1, TXNRD1, SEC11A, PLIN2, IFITM2, ARHGEF2, SEPTIN10, ST3GAL5, ZFHX3, AHNAK, KLHL2, CGNL1, RPL31, RAB31, APOD, RNF168, CCDC122, DLGAP1, RAI2, ABCB1, SNAP25, MRPL14, DEAF1, PTN, VPS45, CD22, ANKRD36, EIF3H, SIPA1L1, RPN1, INPP1, GRB2, CLEC2B, SH3BGRL2, SEC14L1, STAT1, HIF3A, PARP9, UBAC2, EPHB4, ZSCAN18, CMIP, PGAP1, MYCBP2, SYTL4, MSRB3, PLPP1, DAB2IP, ACBD6, YTHDC2, NPAS2, EGFR, TMPO, FMNL2, RIMKLB, UBE2Z, NET1, SERTAD1, SLC4A7, ARF1, ANKRD28, CAPZA1, SCPEP1, PROM1, SMARCC2, DOC2B, SLC24A2, SF3A3, RASSF3, RFC3, LMCD1, ABCB9, PLD3, DNAJC6, ZC3H7A, SIRAL2, EEA1, RPS6KC1, PDLIM1, IRAK3, DDT, RPS27L, VCL, FBXO9, SH3BGRL, SLC7A11, LUC7L3, FLVCR2, CSMD3, WLS, H2AJ, CREB5, DYNC1H1, SLFN12L, THOC2, STPG2, AFG3L2, NALF1, CTNNB1, BACE2, NCALD, TBC1D4, PROS1, SLC30A1, AP2B1, VPS35L, KIAA0825, CACNA2D3, MTHFD1L, MGLL, GLS, SLC22A5, AKR1C1, CCDC85B, COBLL1, CRK, CLCN3, MRPL4, LENG8, WWTR1, FAM228B, ANK2, KIRREL3, RUNDC3B, VGLL4, NNMT, SLC38A5

Column: pnas.2114326118.sd07.xlsx-Ex-gene_name
Genes (134): NRGN, ZBTB20, TMTC2, MT-CO1, RTN1, ITM2C, ATP6V1A, MARCKSL1, FRAS1, DYNLL1, ERBB4, SPARCL1, KLC1, DIRAS2, GRID2, MTSS1, TOMM20, ASPNAT, DOK6, MAML2, BEX1, AUTS2, CRACD, ATP1B1, ETV5, RTN4, NUAK1, PDE10A, CASTOR2, VSNL1, CLSTN1, KIF13A, ADAMTSL1, SYN3, RGS4, TUBA1B, CERS6, YWHAG, YWHAH, PRNP, GSE1, IGF1R, FBXW7, CHN1, COXFA4, MAP1B, HTR2A, ENC1, SLAIN1, NETO1, PHYHIP, GRIA3, UTY, USP9Y, TUBB2A, GABRA1, CALM1, CREG2, OLFM1, NTRK2, DCX, ARPP19, NDRG4, TAGLN3, PCP4, LMNA, PDP1, ACTB, KDM5D, GAP43, SORL1, CTSB, CCK, ZNF804B, YWHAB, MPHOSPH8, ATP6V0E2, EPHA5, STMN2, PRKCB, NFIB, PCDH11Y, CCDC85B, SELENOW, BEX4, FNBP1L, PDZRN3, CKB, MSI2, SOX4, TSPAN7, PLCB1, HOMER1, ATP2A2, NLGN4Y, THSD7A, VGF, SLC12A5, NEFL, B4GAT1, THY1, PEX5L, SARAF, HSP90AA1, SPRED1, HSPA8, MAML3, PCSK1, ATP1A1, MEIS2, SLC17A7, TUBA4A, HHAT, MYT1L, TCF4, GPATCH8, SEM1, RETREG2, NFIA, IPCEF1, NRN1, KLF7, CALM3, ZNF704, PSAP, CAP2, SNAP25, TSPYL1, CDH4, SV2B, MLIP, PCDH17, ATP5F1B, LMO4

Column: pnas.2114326118.sd07.xlsx-Inh-gene_name
Genes (88): COL25A1, CRADD, SST, SHC3, GAD1, MOBP, DOCK5, VIP, ATP1B1, GRIK1, PNMA2, SPRED1, RNF220, ELMO1, TUBA1A, TSPYL1, SLAIN1, GAD2, CADM1, ANKRD55, USP9Y, SOX4, HIP1, IGF1R, LRP8, RELN, CTNNA3, PKNOX2, PDE10A, PRKCA, ROBO2, ST18, C10orf90, TMEM144, PTPRK, PRUNE2, SCG2, ARL4C, IDS, SOX11, MEIS2, KCNH8, GRIN3A, AGAP1, DSCAML1, PHLPP1, PLCL1, SERINC1, USP11, EYS, GABRA1, UTY, CCDC200, EPHB6, NLGN4Y, SPARCL1, PCDH11Y, RASGRF2, FRAS1, CDH12, MSRA, SYN3, TSPAN7, ADGRL2, MAP4K4, SPRED2, CRH, TMSB4X, CHD7, SEM1, FHIT, MAML2, NETO2, MBP, SARAF, VGF, SNAP25, LHFPL2, PIP4K2A, NDRG4, NFIA, CDH9, HECW1, MSI2, MAML3, TSHZ2, CDH4, PRNP

Column: pnas.2114326118.sd07.xlsx-Mic-gene_name
Genes (343): MAF, FAM110B, FTH1, ATRNL1, SPATS2L, DPP10, TXNIP, PARP14, ELAVL4, TNFRSF13C, TANC2, PTPN2, FGF14, ANKRD44, FOXP2, EPSTI1, GALNT10, DSCAM, SP140, ASAP1, SMARCA4, P2RY12, RGS10, STARD13, HS3ST4, TRERF1, CD163L1, EDA, PADI2, FTL, FLVCR2, NAV2, LPAR1, PUM3, TANC1, KIAA1328, RASSF4, TAL1, SLA, RNF220, TMED8, GNB4, MS4A6A, PDE4D, USP53, PGCKA1, NHSL1, TNFRSF10D, FHIT, TLR2, PARP9, SDK1, GRIP1, CD163, ROBO2, TYMP, FNIP2, MAFB, ANOS1, ITGB5, APOE, RPS2, GRIA2, SCIN, XYLT1, DOCK5, SPATA6, NUP210, ADGRE2, CERS6, MARCKS, PLAC8, MT-CO1, RASGEF1C, KCNMA1, CPM, FMNL2, CADM2, SPRED1, ATP11A, PLCB1, SH3PXD2B, USP9Y, SLC25A19, PTCHD4, IL6ST, ARID5B, ESR1, CHN1, ABHD3, FCGBP, CCSER1, SYT17, GPM6A, FKBP5, VMP1, ADAM10, TBC1D16, NLRP1, ZNF804A, SUSD1, STXBP5, DAAM1, DENND3, NIBAN1, SLC4A7, SYNDIG1, SHISAL2A, NEK6, ATP2C1, MAP3K8, CA8, LTC4S, TBC1D8, ERBB4, CLCN5, SELPLG, FMN1, FNDC3B, WIPF3, ARHGAP26, SNAP25, ZEB1, TMEM156, EML4, JAK3, WLS, LRRTM4, DPYD, SSH2, POU2F2, HECTD2, RPL13, CPED1, CRYAB, LRRK2, MED12L, MNDA, ATG7, CUX1, NRGN, LRRC7, RGS18, ACSL1, SRGAP3, MDM4, KLF12, MRC1, RPS15, FOXP1, PRDM11, TTC7A, ITGAV, PID1, NEXMIF, TBC1D14, CYSLTR1, DUSP10, ZMYND11, BICD1, SLC1A3, RIN3, APOC1, TTC14, FKBP15, RBFOX1, SMIM35, SF1, SH3RF3, UGCG, HAMP, LIPC, SF3B1, LPAR6, SAT1, FUT8, DTNBP1, SLC2A3, HSPA1A, NCOA5, SH3PXD2A, B3GNT5, PLAT, DDIT4, SRSF2, CDH23, PPFIA2, GRID2, CFAP74, IL15, TIAM1, HPGDS, ATXN1, P2RY13, SCPEP1, ZBTB16, ETS2, CCNL1, SOX5, RUNX1, KDM6A, KCNIP4, ALOX15B, RPS19, GAS7, SFPQ, ITM2B, GPR34, SLCO3A1, SYT1, PRAM1, STX6, KDM4B, NRG3, ADGRL3, ELL2, GASK1B, TBC1D4, SLC39A11, OSBPL6, UTY, DDX17, KHDRBS3, TMEM163, DLGAP1, DOCK1, DNAAF9, PLCL2, HIF1A, PDXK, SLC7A5, PTPN14, SKIL, VSIG4, LPXN, SSH1, ALPK1, NFATC2, GRB2, ASAH1, AUTS2, PRKAG2, ADAM28, HDAC4, BCL6, NAALADL2, FYB1, LRRK1, NLGN4Y, ALCAM, HSP90AA1, ZNF721, P3H2, PPARGC1B, PPARG, KBTBD12, ASTN1, NLRC5, TLR5, SND1, PRKCE, MAP1B, DOP1B, ZSWIM6, PTPRG, DCAF6, PLA2G7, C1QA, SRGN, GLIPR1, PLXNC1, ZNF331, RNF144B, NOS1AP, SPP1, FRMD4B, CPVL, TTC28, CKB, PLCXD3, NRXN1, RPS8, TTC7B, SLC11A1, HLA-B, SAMD4A, ITPR2, IL1B, SLC25A37, RUFY3, CTNNA2, SPTLC3, ESRRG, ERC2, LRP1B, MRC2, GLIS3, NPL, DNAJC5, ADGRB3, IFNGR1, TNFAIP8, NRIP1, ERICH1, MT-CO3, FAM20A, MYO1E, CCDC92, SIPA1L1, SCFD2, TPRG1, ARHGAP32, TRPM2, CX3CR1, C12orf42, CACNB4, RBPJ, FARP1, CNTNAP2, SSBP2, IGF2R, SPARCL1, IQGAP1, MARCHF3, SEMA4D, ST6GALNAC3, KCNIP1, PRKX, MBP, CHST15, MITF, SLC15A2, KCNQ5, PYGL, HTRA1, OSBPL3, H2AC6, NALF1, ERGIC1, IL1RAP, CCDC50, ACER3, SLC2A5

Column: pnas.2114326118.sd07.xlsx-Oli-gene_name
Genes (65): SAMD12, ZBTB16, SVEP1, PARD3B, ABCA6, MAML2, FTL, UTY, COL16A1, CERCAM, TAFA5, LRRTM4, HSPA1A, DDX5, HAPLN2, GRIA2, CCDC200, APOLD1, PLCXD1, USP9Y, ZNF146, GLUL, CDKL1, ESRRG, CIRBP, SYT1, LURAP1L, NEDD4L, TERF2IP, KCTD8, TENM3, NLGN4Y, PREX2, STMN4, DPH6, FTH1, SLC4A8, OXR1, PRKX, MAPK8IP1, KDM5D, OLIG1, CDH20, JUND, CALN1, PTN, CRYAB, ACTB, DPP10, CLDND1, GRID2, SNAP25, DCC, CSRP1, SYT14, SLC5A11, ZFYVE16, RBFOX1, PTPRM, MAPT, HSP90AA1, ADGRL3, SCD, GIPC1, FCHSD2

Column: pnas.2114326118.sd07.xlsx-OPC-gene_name
Genes (85): CNTNAP2, MAPT, LRRTM4, CIRBP, PCDH11X, PDGFRA, SLC35F3, MSI2, GPNMB, CACNB2, SOX2, RPS2, GOLGA8A, EGFR, OLIG1, CST3, RPL32, TNK2, CSPG5, LRFN5, MAML3, RPS15, SEM1, CRB1, CCND2, SOX4, PAK3, TUBA1A, RFX4, KLRC4-KLRK1, CDH19, PMP2, UTY, NLGN4Y, TLL1, H2AC6, ROBO2, ST18, KALRN, HIP1, TMTC2, NRXN3, SOX11, CERS6, ZNF536, ZFY, SNX22, MECOM, OLIG2, PTPRT, TLK1, ENSA, GALNTL6, ABLIM1, APOLD1, AUTS2, PDZRN3, USP9Y, CCSER1, CCDC200, CTNNA3, ETV1, ARHGEF3, RNF220, RIMS2, CDK6, ZBTB16, DGKB, HSP90AA1, HDAC4, TMSB4X, KLHDC8A, SMOC1, UNC5D, PCDH11Y, PPFIA2, RANBP17, HES6, CABLES1, GLCCI1, KLHL4, ARHGEF2, GPR158, RAP1GAP, CRYAB
